Source: Rummagene, which extracts columns of genes from supplementary tables. Genes are given as human symbols even where the study used another organism, and not in the table's order.

Genes (17): BDH1 BDNF CALB1 DIO2 DIO3 HR KLF9 LAT2 NTRK2 OXCT1 RASD2 SEMA3C SHH SLC16A10 SLC16A2 SLC16A7 SLCO1C1
Column: nutrients-14-01166.nxml--Abbreviation
Caption: expression of the housekeeping gene, βeta-actin. For primers used for gene expression analysis, see **Table 2**  List of primers used for Q-PCR in this studyBDH1BDNFCALB1DIO2DIO3HRKLF9LAT1LAT2MCT2MCT8MCT10OATP1C1OXCT1PGC-1αRASD2SEMA3CSHHTRKBACTIN

Paper: PMC8952016
